Paper: PMC7953627
Gene lists read by software from the paper's tables and supplementary files (Rummagene). Names were converted to human gene symbols, whatever the organism studied; row order is not kept.

Column: JEM_20200321_TableS3.xlsx-Supplemental_Table_3-gene
Caption: pulmonary MCs identified four major clusters with distinct transcriptional profiles (Fig. 6 G and **Table S3**)  shows Seurat analysis of differentially expressed transcripts across the four human MC clusters (Wilcoxon test)  Click here for additional data file
Genes (430): CEBPB SQLE CRLF2 DDX5 PTGS2 FOS STX11 MIIP DDIT4 TPT1 U2AF1 FKBP5 TARS1 PANX1 IL33R RPS21 SYAP1 OPTN CSRNP1 TMEM120A LMNB1 ORMDL2 TNFAIP8 PRXL2C DUSP14 RPS16 TPI1 ATF4 HAUS2 H3-3B SFTPA1 HDC AREG HPGDS TNFRSF9 CLDN5 CTNNB1 UBE2D3 ABCA1 TP53BP2 NTM FUS FAM107B CEBPG RAB27B ATP5F1B MYADM LAMP1 SLC43A3 TPM4 TALDO1 LRRC59 LDHB SH3BGRL3 RGS2 CLU MORF4L2 MLF1 BLOC1S2 PRG2 RPS6KA3 CTTNBP2 CPA3 ACVR1B TRIP10 SRSF2 BCL3 GABPB1 BATF3 IL6R CNRIP1 EEF1A1 MT2A MYC YWHAE ANXA1 PTX3 DUSP2 SRSF7 UQCR10 SRSF3 ITK SEC61B BCAS2 SFPQ BATF UBC S100A10 CTSD SOD2 RGS1 GNA15 PHLDA1 ATG101 SRP19 ALAS1 NFE2L2 GMPR RPLP2 DEGS1 BCL2L1 DDIT3 SLC7A5 PAG1 ZFP36L1 PFKFB3 SAT1 BCL7B CD9 METTL21A TAP1 NINJ1 PLAT STK17B SRGN RPL13 ID2 TXNIP RHEX MRPL32 SMIM3 STRIP2 RPS26 ZNF593 ADGRE5 MS4A2 YBX3 HAMP TMEM176A MLF2 GADD45B SLC1A5 FILIP1L ADRM1 RPS17 EIF5B PLPP1 SLPI RFX2 FTH1 SCGB1A1 RAP1B ARID4B SLC18A2 BEX3 LITAF RPL36A PTPN1 UBE2A PFN1 RPL39 HNRNPU SPHK1 CD59 RENBP NFKB1 HSPA5 APEX1 VWA5A EIF4A3 SERTAD1 RPL30 EHD4 CTSG CD69 CPM RPS24 RBM39 CCDC6 MAP3K8 ALG13 MAPK1 TIMP1 ALDOA IER5 UTS2 RPL23 ARFGAP3 CDC42EP3 FOSL2 TUBB6 SLC25A33 XRCC6 MT1X CHST12 PTAFR VAPA LACTB POLR2L DDX3Y ARID5A PAK1 RBM8A SMAD3 SPATA13 TSC22D1 CREM RPL35A RBBP8 ACTG1 MCL1 RPS15A ABCF1 ZFP36 TNFRSF4 GLUL RBM17 PIM3 NICOL1 ITM2B RPS20 EHD1 MRPL47 EIF1 AP1S3 MAST4 RNH1 RPL37 MTHFD2 RPL38 TNFAIP3 ELL2 PRKX CMA1 IL2RA PIM2 BCL2A1 AP3S1 NFKBIB B2M MAPK6 SLC16A3 NOP16 IKZF3 RPL27A ACSL4 STAT3 GPR183 FGR SELENOK CKS1B TMEM167B RILPL2 ICAM1 TUBA1A RELB PKIG PDE4A RPL22 C21orf91 IFNGR2 SSR4 AHNAK KIAA1549 CCL4L1 UFM1 ACTB CD274 ARPC2 GPAT4 CHD2 MIDN LGALS3 BAZ1A AKAP5 RAB38 ATP13A3 HSP90AA1 HIF1A CRIP1 NR4A1 NAMPT TSC22D3 DNAJA1 GPBP1 GATA2 SLC66A2 CD83 CD44 LXN S100A11 IL4R MLPH SFTPC RPS25 STK17A RPSA2 XBP1 B4GALT5 HPGD HNRNPC SDCBP ALDH1A1 ENO1 CCL2 YWHAG IFT57 GPX4 TNIP1 PLAAT4 IER3 ATP1B3 DPH3 CHIC2 RPL27 JUND TAB2 ANKRD28 RANBP2 HLA-C VEGFA RPS29 RPL31 KLF4 TFG SMS DDX3X RAN CCT8 RPS23 DDX21 EIF2S3 RPS4Y1 ZC3H12A SELENOS HNRNPAB VASP PTTG1 MAP3K13 CTSW PLK3 BZW1 SHOC2 MFSD2A TOMM7 SH3GLB1 IL2RG HSPA8 PTPN6 ARHGAP25 DYNLL1 G3BP2 SLC26A2 TUBA1B HLA-B RNF145 PIM1 DBI DDX39A EBI3 EMP3 PRNP CDC42SE1 MRPL14 TDRD3 PPP1R15A RPL41 RPS8 CALM1 RPL23A LYL1 MCRIP2 PSMA6 RPL37A REL LMNA CREB3 KDM6B AHR HSPA9 CSF1 ITM2A EGLN1 FOSB SKIL NXT1 SVIP PRDX6 SNRPG FCER1A TANK HSP90B1 CYCS NFKB2 RNF103 NFKBIA TSPYL1 CMC2 EFHD2 WTAP TNFRSF18 EIF5A RPL17 KMT2E CDKN1A GSN NABP1 RPL36 FDX1 BIRC3 DNAJC1 GTF3C6 COX17 SOCS2 MAP2K3 TRAF1 DUSP6 TMEM165 TUBB4B CTNNBL1 SOCS1 POLR2K EIF4B SLC2A6 DNTTIP2 RPS28 DCP1A MARCHF3 TNFRSF12A TMSB10 RPS27 RAB5A SFTPB DUSP10 MAT2A CHMP4B LAPTM4A HLA-A USP53 DLC1
